Paper: PMC9334813
Source: Rummagene, which extracts columns of genes from supplementary tables. Genes are given as human symbols even where the study used another organism, and not in the table's order.

Column: Table_1.docx-0-Target
Caption: CD8 that was cross-reactive in NHP was identified. Excluded antibody clones are listed in **Supplementary Table 1**  Antibodies not included in the imaging mass cytometry panel and reason for exclusion  Click here for additional data file
Genes (9): CD8A, KIT, EPCAM, ITGAE, FUT4, CD19, PTPRC, CD163, KLRB1
